Paper: PMC12315878 (part 5 of 13)
Source: Rummagene, which extracts columns of genes from supplementary tables. Genes are given as human symbols even where the study used another organism, and not in the table's order.

Column: Supplemental_Table_S12.xlsx-Random_Subsets-Set_4
Genes (2282): POLR2K, FBXL15, RAE1, ANKRD7, PCDHA10, ERP29, B3GALT5, AIRIM, PSMA1, RABGAP1, SLCO2B1, ADCY1, CDK16, SCD, B3GNT2, FBXO31, AGBL3, IPCEF1, ZNF441, GLI1, FOXN2, POU4F1, ANKRD26, PPEF1, BTG4, MOBP, KIF6, DBP, DPP8, TFE3, SLIT1, RAB3A, RHEB, WNT9B, PRPS1, DTX3L, GCK, OLFML3, TLR6, COLEC11, SH3TC1, NANOS3, MRFAP1, SDCBP, PACS2, ZNF562, AFMID, SIPA1L1, NIPBL, SLC16A3, DCUN1D2, VOPP1, RIGI, BRSK2, GAL3ST1, GYG2, SKIC2, GALNT3, ELN, ACAP2, ANAPC1, PLRG1, MAN2A1, MSL2, CRYBB1, COLEC12, ALG3, APPL2, DCDC2, STXBP2, ARRB1, ABR, EML3, BICC1, RBM11, RAPGEF6, PDE4A, PRKD3, LCN15, RELB, ST8SIA3, BAG4, NACC2, CD151, PDLIM7, ZFPM2, CHMP6, AQP11, VPS35, RFC1, MYOM1, SCRN1, DGKB, LRRC37A, SPATA2L, ZNF273, STK17A, FAIM2, BRF2, CD164, DAGLA, LMTK2, ZFP36, LSS, CGREF1, FCHSD1, SLC30A4, MLF2, AKR1C1, JAKMIP3, ANXA11, UNC13D, FNDC3B, PRMT5, ARHGAP5, EPHA7, EPN2, ALKBH6, DEPDC5, ZNF34, NR1H2, GEMIN5, TUFT1, KCNJ12, SCMH1, IGFBP3, CMTM7, FBXO27, SLC13A5, TTC1, SEC14L1, OLFML2A, KCNJ8, KRT5, HMGA2, FBXO44, MRAS, PTPRE, DNAJC1, NFATC2, FGF9, ATP11A, HMSD, ENG, UBE2W, TTPAL, GOLGA6L9, SPAG17, SLC5A11, OSCP1, RASSF1, TRAF3, HRH1, UBP1, MPP3, ZNF394, EIF3I, NT5C1A, CD9, SEMA3A, NACAD, NFYA, PSIP1, FAM131A, GFRA2, PRPF6, RBMXL1, TRPM6, CLDN14, WDR82, LEFTY1, FRMPD2, MAN1C1, ZNF592, KPNA5, RSPRY1, CSNK1G1, WDR77, LIN7B, TMEM63B, STRAP, SLC4A3, PSMD10, NF1, ATE1, RAP1A, HK2, TCF7L1, YWHAZ, TOP2B, TSHZ2, SLC12A9, SFSWAP, STK32A, ARHGEF25, VGF, OTUD6B, KCTD5, SCN9A, ABCC8, GREM2, CASP4, PALM3, PPP1CC, PTPN22, RFC3, SPCS1, MTUS1, C6orf62, PROCA1, ZBTB43, BRPF3, KCNN4, SPTLC3, TMEM229A, FAM180B, PLEKHO1, TMEM219, OR9Q1, NTSR2, CDH22, ITPKC, SLC15A2, MYL9, CRYAB, GRB2, CCDC106, BMPER, STK24, LRRC1, NBPF10, HTRA1, NANS, LGALS3BP, NRAP, SHF, PARP4, KLF15, HIVEP1, TSC1, PIK3IP1, DSC2, TP53RK, GLIS1, MBP, GMCL1, RHOBTB2, GBP3, OPRM1, KBTBD4, TRIM65, GSTO1, PRRG3, PELI2, NPAS2, INPPL1, RAP2B, GAL3ST2, PCDH19, BRI3BP, FBXO46, COL4A2, NRG3, KIF23, VCP, CD46, ITGB3, PPP1R15B, URGCP, APRT, TRIM11, CNPY3, RALGAPB, DCTN2, LGALS9, TTLL9, HEYL, RAB9A, SLC38A9, ITGB4, EIF4A1, CUL7, TMEM151B, FGD5, ECT2, USP36, CHL1, CDC34, TTLL7, KIAA1671, AP2S1, ATP1A4, SETD7, CSPP1, IL16, TEC, UBE2G1, ZGPAT, NWD1, CHKB, C9orf43, NAPEPLD, AGPAT1, ADCY2, COLQ, FAR2, UHRF2, GNRH2, ATL2, RASGRP3, HTRA4, PIGS, HELLS, SYCP2, OSTM1, SLC6A20, OLR1, PCMT1, IRF8, TIGD4, ZNHIT1, TNRC6C, EYA3, LCA5L, AMZ2, GPR26, PEMT, CTDSP1, PIN1, TBC1D2B, FXYD7, GNG8, YWHAB, B4GALT2, MYO3B, OSBPL3, THUMPD1, GPR83, ARL15, TIPRL, KLHL7, TTPA, SCHIP1, RGS17, PPP2R5C, SLC1A2, S1PR5, CPXM2, DAPK2, SPATA4, NUDC, BARX2, HNRNPR, GRIK5, COL4A1, CPSF7, RAB35, CLUL1, HNRNPL, APEH, PTGES3, APH1A, CLTA, SPDYA, PLK2, CUBN, AMFR, SON, SLC6A8, GABRB1, CLXN, TC2N, FOXK2, SGCE, ZCCHC2, DCAF15, ZNF573, CHEK2, PPIA, SGSM1, CSNK1G2, CHD9, SATB2, GDAP1L1, YWHAQ, USP16, B4GALT1, GOSR1, RALB, MEF2A, RDX, KCNA1, ZNF765, ATP1B3, TAB2, RGS7BP, TLR10, TBC1D16, LMTK1, DGKE, OTUD5, CITED2, STK4, MOGAT1, CPE, FNBP1, ZNF619, NHSL1, ZNF215, RASSF8, HES5, BAALC, LRP10, JAK3, TMEM106B, RDH12, CRIM1, STRADA, C21orf58, FAM90A1, CEACAM21, RNF25, LZTS1, IQCH, SPIB, ELMOD3, TANC2, MLC1, IMP4, ARHGEF26, ARHGEF17, YKT6, IL17RA, PGAP2, PCDHB5, ERH, P2RX4, SH2D3C, KCNQ4, LRFN4, AQP9, RSPH3, HOMER3, SEZ6, XKR6, POGK, VCF1, RASL10B, ZC3H12C, CYGB, UGT8, GALR1, SLK, TMEM9, CDKL3, PARD3B, RASSF10, CDK17, DDT, ATP2B2, TNFRSF14, VDR, DDO, MPPED1, TOM1, C6orf141, CYP4A11, ARHGAP28, AXIN2, GARIN5A, COL8A2, YJEFN3, BMP7, TMBIM6, MPP4, UBAP2L, PLXDC1, FOXO3, LEPR, OSBP2, SNPH, LDLRAP1, KLC2, NMU, SCRG1, PSMD4, MBD1, SUB1, SSX2IP, CNRIP1, LMO2, VGLL4, CYTH3, LYL1, FPR1, ATP1B2, IL1B, PLOD2, NAV1, RINL, CD300A, ARHGAP25, RASD2, C3orf22, MED25, AMPH, EI24, BBS7, RNF125, GPATCH1, LRIG1, PIGC, GLTP, HS3ST1, SLC30A3, FAF2, HR, TTC21A, PTPRT, PRRG1, CKB, DTX1, SENP5, PELP1, DOCK4, MIER3, SYN2, FKBP2, KCNA2, HTATSF1, CDH8, ADCY5, SAV1, ATP6V0E1, CCDC88C, SECISBP2L, TPT1, IRAK2, LIMCH1, PMS2, ROBO2, NFATC3, GRINA, TARBP1, FBN2, USP37, GBP7, ANKRD33B, IFI27L1, SLC26A4, POLR1E, RASGRF1, DALRD3, TNIK, TYW2, TIAL1, SSU72, CDON, SYNPR, GSS, ZNF415, TBC1D14, SNX32, PYGB, SAMHD1, OAF, ERCC5, KLC4, GAPDH, KRI1, NUAK2, C5AR1, FBLL1, YBX2, CDCA3, SMG7, WNT10A, TOR1B, GTF2F1, ITGA4, USP43, MTSS1, DFFA, DOK4, HAUS8, BRCA1, MYH10, SMAD1, SLC67A1, FBXO39, RGS6, MICAL2, LEO1, URM1, LIN37, WFDC2, VRK3, DCP1B, BBS10, RBM5, DLK2, SH3BP1, LMAN2L, SLC12A7, NUMBL, RALY, FANCM, CDC14B, HSD17B1, PLEKHA6, AHNAK, TMEM63A, PI4K2B, TSLIG1, COMMD5, COL5A3, ABCF3, CACNA1S, ANKRD13A, ENTPD2, POLR3F, CCDC117, ROM1, TMEM47, MGAT3, DIRAS3, SYT17, RXRG, S100PBP, MAP1LC3A, VRK2, NEK10, STON2, PRNP, RAB27B, RPP14, CTNNA1, RIT1, VWC2L, ZNG1B, PHF21A, USP48, STRN4, LRRC2, SPTBN1, NXNL2, STXBP6, PITPNA, IQSEC2, MAP7D2, ASXL1, SULT1C4, RRAS2, VAV3, MT1E, TIGD1, ITGAV, ATP11C, SLC4A10, CLSPN, DNM1, C2, GNAS, ABLIM1, NT5C, EPM2AIP1, MYSM1, PSMD9, IMPACT, NCAPH2, EHD2, MAN1B1, ZDHHC5, CD68, USP54, SH3RF2, NPM2, RNF4, CBX6, LRRC57, NR2C2AP, SBF1, SH3BP5L, COPS6, PTGR2, NCAM1, CCKBR, CLASRP, AS3MT, JUP, CSAD, SRGAP3, TMED9, SOHLH2, BCL3, AKT3, C1orf74, QSER1, CADM4, CRTC3, TNIP1, MAP3K9, APOC2, PTGIS, ST3GAL4, CXXC1, GRIK1, PACS1, LRP2, ZNF525, CCDC88B, PRR19, DPH2, SLC4A7, TULP3, MT1G, ZNF500, MANBAL, TGIF2, NKD1, FERMT3, JTB, ARHGAP26, SNX17, RNF19B, TXN, CLSTN2, CEBPD, RAI14, TMPO, SLC6A16, ANG, KCNMA1, PPP2R1B, CACNG2, ZNF211, SHKBP1, EML4, FPR3, DOC2A, SLC7A11, PLCL1, RUNDC1, TSSC4, USP5, SPATA13, CELSR1, FBXL7, ATP9A, POU2AF1, LYVE1, SHD, CDC42BPB, SLFN5, SETBP1, FAR1, CDK2AP1, GCNT2, ST13, SPAG9, KDM4B, ANLN, KCNIP2, AP1G2, NCOA1, SLC4A1AP, MDGA1, HERPUD2, CERCAM, INA, IL17D, NNAT, PMVK, OLFML2B, IQGAP2, OLFM3, KIF1C, SPATS1, RASSF2, KRT17, ARHGAP30, DNAJB11, SUV39H2, TNFSF13, KCNMB4, NGF, EGFR, ADPRH, MYBPHL, INTS1, RRP8, DOK6, IFI16, FIBIN, UBE2O, CARD8, HSD11B1L, PRKAR1A, PARVG, MNAT1, FANCL, LDB1, CRB1, PLTP, LRTM2, SNRNP200, CFAP96, ABLIM2, HEATR3, ARAF, RALGPS2, KCNJ11, AEBP2, THRAP3, BANK1, ANKRD36, ARHGEF12, PRPF38B, BCR, PSMG1, TAF5L, HIPK4, DPCD, BRD10, NRXN1, GATAD2B, ATF1, IRF3, MND1, SETDB2, SOX10, PEX6, SLC15A5, PIP5K1A, ENHO, ACOT1, FRMD3, SIK3, SYT7, TBKBP1, PNO1, ATP8B1, TPST2, OS9, DYNLRB2, PARP10, HHATL, SH3PXD2B, GLT8D1, KCNJ4, ANXA6, ZNF707, CPEB1, TOP6BL, TMC6, CIDEB, DNAJC10, F2R, TLR1, ACBD7, NFE2L1, GSDMD, SLC37A1, TFDP1, NUDT16L1, DOK5, TPM2, SAP25, DRP2, NSUN5, HIP1, HSPA2, C12orf76, IGFBP7, ZNF420, C1D, GAD2, LPAR2, SNTA1, ATN1, C1orf162, TNFSF14, MCC, SMARCA4, MAP3K10, OPRK1, MAMSTR, AGGF1, ZNF579, CTNND2, C21orf91, FUT2, PNMA3, KDELR1, TXNDC16, SYT3, OR2AG2, CAV1, FRMD4A, DCP1A, B3GAT2, ZNF700, PAQR7, PRKAA2, MORN4, KCNK1, UTRN, DYNC1LI1, CST3, CEP192, TBCD, NMNAT1, CHRNB1, CPO, QPCT, PSMB2, PRSS27, EID2B, WDSUB1, DBNDD2, SLA, NAV3, PTPN6, CNGB1, LRP2BP, RILPL2, ATP8A2, CKAP5, PTPRN, LTC4S, PTGER3, EPHA6, ALCAM, BEST1, DPYSL4, UNC93B1, SORCS2, POLDIP3, POLD1, ATMIN, SEC11A, CDK19, SPRED1, RASAL3, TXLNG, ISG20L2, PRRT1, CNTN4, TLK1, TCTN1, CIMIP5, TRIM2, ERN1, DDX42, GCLC, GALK1, TCEAL4, PLCB1, ELK1, TAL1, PDLIM3, SLC35B4, L1CAM, LRFN5, MKNK2, CBLL1, USP44, TMC2, PHGDH, RPE65, ZNF497, LRPAP1, PRKAG2, PALM, LIX1, TBC1D20, NTRK2, PLCB3, NRG4, RLIG1, HS1BP3, FADS3, TMEM198, NDRG1, ST6GAL1, SEC63, SMOC2, BOC, BRPF1, TEX264, HSP90AB1, MCM6, ARHGAP23, NEIL2, PPARG, NLRP2, PLAA, POLR2E, DCLK2, XKR8, SP2, LMF2, ATP6V1C1, CDH13, FERRY3, PNMA1, CSPG4, NRP1, CSTB, VPS26B, UBE4B, NEO1, MAPKAPK3, FIGN, EFTUD2, CLIP3, ZNF276, RANBP6, SLC41A3, RASA2, BUB1B, TLL1, GALNT10, MAN2B1, UBAC1, TMEM176B, RBM7, SCN11A, PRPF39, ADAM9, PEX14, SENP1, COTL1, MYRIP, YAF2, KANK1, CYP4Z1, CYP3A5, DPYSL2, DISP1, PSMD5, TRIM29, SGK2, TBC1D22B, SLC17A6, PCYOX1L, PKD2L2, TIGD5, TMCC2, NAA50, BBOX1, TRIM26, JAK2, FUT8, GOLGB1, BNIP1, RNF20, LGI1, MED29, SCAMP1, SORBS3, TSPAN2, HAMP, UBE2D4, FGD2, JRK, CHST6, ZMYND11, ABCA8, VPS11, RSPO2, LMO1, ZBTB8A, PCSK6, NT5E, IRAK1, SPDEF, DEAF1, AEBP1, EGLN2, AP4M1, REEP1, ACD, ABI1, SPNS2, THAP11, ASB1, DIRAS2, FAM3C, PHF12, MAMDC4, MKS1, SGSM2, ARPC4, ATF7, F13A1, GZF1, PTPRC, MORN3, WNK2, CCDC78, NANOG, ADORA1, SNRNP35, FAM117A, SVOP, PRRX1, VPS54, ESR2, LHFPL5, SCAI, HCFC1R1, HMGXB4, HSPBP1, C12orf42, IRAK3, ARHGAP10, CRELD2, PHYHIP, IGSF11, NEFL, CARD11, ANTXR1, RNF157, NHLRC1, TRMT11, TBCC, STK39, DPH3, SLC6A13, PHIP, ANK3, MT1F, CCNI, TXNIP, SRRM5, KCTD15, COL16A1, PLCE1, PSD, PSMA2, HCST, CMKLR1, CBY1, EPB41, GSTA4, ROPN1L, GNPDA1, CAMTA2, PLCH2, TANC1, SPN, RGL3, ROR1, SNRNP70, PRKRA, ARHGAP32, ULK3, PCMTD2, RFFL, SOX6, TBX2, PRLHR, GAB2, RRP7A, WDR74, FBXW4, PRSS48, CEP152, AIDA, PPIB, RECK, MED4, LYPD6, FAM194C, TOB2, DYSF, ZNF214, CFAP68, BACE1, BATF3, MAP6D1, FBXL18, USP51, FOXJ2, ITM2B, MMS19, MAL2, ADAM23, VPS4B, SLC45A3, PRUNE2, PCSK4, CASP2, SLC44A2, STIM2, TCTN3, FOXN3, AK1, DLG1, LGALS4, MAPK4, FBXO33, CRHR2, TNC, MEIS3, BEND7, CPD, FBXW10B, SERPINB6, ZBED5, COG4, SPECC1L, CCNC, ARHGAP9, GIPC2, CHIC2, RIC8A, MAP4K2, ASS1, CYBRD1, CSNK1D, TRPA1, KTN1, EML1, ZNF260, SLC44A3, GTF2IRD2, KLC1, CAMK2N2, GSN, PRR16, NUDT10, SVEP1, EHMT1, PDGFC, TPPP3, TRIM6, BMP8B, MKKS, PLCL2, DECR2, SLC9A2, RFWD3, AKAP7, ZC3H14, HSD11B2, CINP, TMC5, BLVRA, FNBP4, FARSA, DUSP8, ERCC1, ACTN1, GNB4, CXCR4, TCIRG1, HAP1, SOX9, STK33, FOXG1, QTGAL, TTC23, COG1, NUP107, CAPN2, TDRD3, EIF3D, MT1A, SCN7A, SLC2A9, NME5, CLDN12, ILF3, GFPT1, KIAA1958, ADPGK, ZNF207, NAP1L1, SGK1, THOC1, TLN2, SHC1, TCF20, MPPED2, CHST15, THBS4, ALK, IL17RD, ELK4, RIPPLY2, NT5C2, CTSS, TFCP2L1, RBMS1, FRYL, LIPC, GNG7, IRGM, KCNH7, PRPF8, ESYT3, CHUK, APOBEC3C, ENOX2, GPC4, CKAP2L, TMEM59, SIGLEC5, NPC2, MLLT6, HINFP, FOXRED2, SPEG, ADARB1, GALNT1, ISYNA1, OXTR, FAM133B, TGFB3, TMUB1, SLC16A8, CHST9, PML, DCTN3, ZBTB16, DPT, XBP1, GRM4, AHNAK2, ITGA3, DRC11, RUNX1T1, LCP1, TRIL, WFDC3, RNH1, ARHGEF18, SIGLEC14, RAB40C, KCTD12, AIG1, HRH2, RANBP10, RAB36, LAMP2, GPM6B, PCDHGA7, ESRP1, CALY, PAOX, KCNA3, NKD2, HIPK2, PPWD1, SBNO2, DNAJA4, EIF4E1B, POP5, NTN5, KCNH4, GPR137, SPDYE6, GIPC1, POU6F2, CSF1R, PCNT, WDR20, MEN1, SHOC2, FNTA, FOLH1, ZFYVE16, NOVA2, SERINC3, DUOXA1, STK32B, CBL, XRCC3, RBBP7, SYT12, ITGA8, VSX1, LYPD6B, IL20RA, ELOVL3, GREB1L, IFT74, SNX18, SLC27A3, HECW2, ARL4D, SAT2, SALL1, MYL12A, SMURF1, MACF1, CTDSPL, APOD, TRMT112, CALHM2, STMN4, CAPN9, ANO4, PSMD12, DACT1, TTC17, KAT2B, EMP2, ASPHD2, SNX13, ZFYVE1, ABCG8, P2RX5, EHBP1L1, ALDH1A1, C1GALT1, AMH, PRTFDC1, MYO1E, AACS, ZIM2, MAN1A1, B4GALT6, MX2, NSD1, SRSF5, NBAS, CNTN5, BTBD3, LTAP1, SLC8A1, DENND3, CATSPER2, VAMP8, PPP1R10, CHLSN, BST2, DBNL, FAM131B, KDM5C, SPATS2, C5, RAB13, MEF2C, ACOX3, ZNF778, KLHL11, CCDC134, DDX10, RBPJ, SULF1, ANAPC11, FZD8, GLT1D1, SPATA22, MYADM, ZNF672, RASL12, ATAD3C, PIGK, PPP1R2, MGST2, HGF, C11orf87, NUP160, AHSA1, CLDN16, MYBBP1A, CRYGA, MPI, RND2, PRCD, LRRN2, NKAP, SLC11A1, SMG5, PPP5C, CEP68, ARHGAP8, ABI2, SRP68, CTU2, MXD4, KIRREL2, IFT56, RALGAPA2, LPAR5, SYT16, NBPF1, KCNV2, PGLS, HECW1, ZDHHC1, CYB5R2, KIAA1549, NRCAM, PCBP4, GPKOW, SHH, RNF185, MYO16, CORO1C, DNAJC6, STAM2, CNTN2, NXPH3, LRRTM2, MFSD6, SEC24D, TBC1D13, TAF15, SCAF1, ZNF324B, PCF11, TNFAIP2, MSL1, KCTD21, ZNF664, RTN2, DDX50, EPCIP, TMOD3, SFTPC, ETS1, SLC33A2, AIF1, ZNF589, NCOA5, NCAPG2, STT3A, INSIG1, DIDO1, INF2, DAO, TMEM38A, MYO7B, FLNA, GHDC, ENTPD1, UBLCP1, IFIT5, NFASC, SF1, SNX1, UBTD1, ACYP2, ZSWIM3, CYP46A1, CYB5D2, MED16, ZNF160, ADAM11, GNA15, MMP16, A4GALT, SS18L2, RCN1, TRIM8, TRA2B, PLD2, MRFAP1L1, TSC2, MAP2K2, APBB1, E2F3, CSRP1, KHNYN, HMGN2, CFB, NLRC5, FAM76A, MPP2, ADAM17, PLEKHB1, COPE, HAPLN4, FREM2, MYO1D, XKR4, TRIM56, ITPR2, CCDC74B, CAPG, ZNF212, OTOF, MGRN1, RNF222, RANGAP1, GMFB, TAF7L, DAG1, DNAJC5G, EPB41L1, ZDHHC8, ACTL6B, TUBB2A, MEI1, S1PR2, ZMYM2, CLOCK, ATP2A3, NLGN3, RBM38, AKTIP, CCT8, ZBTB1, RBM34, PIP4K2A, CYP2E1, FES, ARRDC3, TNR, ORMDL2, ZNF141, LIPE, TBX6, LLGL1, NDRG3, A1BG, HCRTR1, ZNF804B, POLN, ZNF627, TUSC2, SEMA4A, CABYR, USP42, DRD1, RHOH, NFIA, FMNL3, PRAM1, GLYR1, GABRA4, IPO7, PHTF1, MATCAP2, EPHA2, DEMA1, TNPO1, MAP3K8, OPN4, EEF1D, CIAO1, ZDHHC19, LSM7, ZNF662, HTT, TDRD1, RHCG, ENO3, ZFAND2A, DOT1L, TBL2, TNFRSF25, RHOA, PTDSS2, LATS2, TMCC3, ARL6IP5, PFKM, CFL1, GPHRA, DNASE2, TNFRSF6B, ANKRD55, PDS5B, CYBA, WASF3, DNM2, TNRC6A, EIF5, HABP2, JAK1, GUCY1A2, STK17B, GNA12, JAGN1, CASZ1, OSGIN1, NEDD1, RNF166, TNFRSF18, TTC33, PDZD8, SYNE1, PLEKHA1, SOCS5, ATP6V1G1, PTGR1, PITPNM2, SSR2, SRRM3, CDHR3, KCNB2, MAGEF1, NRGN, ZBTB25, ADAMTS10, LARP1B, GADD45A, SRRM1, DCHS2, BAP1, IL1RAPL1, RFX7, OPLAH, ALG14, COPS2, ANKRD22, PMEPA1, GIGYF2, DRC10, AP3D1, RIMS3, PAN2, KCNH6, PGCKA1, KIF25, TOB1, TMEM130, ACOT12, NDFIP2, PGBD1, HIC2, KLHL36, KIF3A, DOCK8, NUDT18, ACVR1C, ZDHHC22, STEAP1, BEND5, WDR87, CPNE5, ARCN1, HEPH, CDH26, YIPF2, MXRA7, FXYD4, SCYL1, ITPRIPL1, PKD1, SVIP, DOC2B, ITGAE, RGS9, ST6GALNAC3, APOA1, MS4A6A, IQCJ, AGTPBP1, ZRSR2, C2orf68, SHPK, RNF180, ADAMTS14, PRKCG, HAUS3, CDK9, PIGN, PDE1B, ARL11, PLXNB2, TSEN34, MFAP3, EHMT2, PPP4R1, FKBP1B, DHCR24, FHL3, PCSK2, TJP2, FARP2, TYROBP, BRSK1, ACE, ATXN7L3, CELF3, AP1S1, STARD5, GAL3ST4, RAD9B, CD244, SEC14L5, MAT2B, ECE2, ITPK1, C11orf68, PRKCB, SGCZ, FGD3, DENND5A, COBL, SETX, SERPINE1, KLHDC2, PTCRA, CSRNP3, USP28, SKP1, ZDHHC3, WFDC1, ASB3, LRRC27, PRKAR2B, ST3GAL6, CDHR2, MMP14, CHRM3, EIF3K, CHST12, POMGNT1, PEX26, ZCCHC3, PDIK1L, NLGN1, NLRC3, ARHGEF16, LMBRD2, PDIA2, ZNF423, SPMIP8, TTC23L, MCTS1, RIMS2, L3MBTL1, CLEC2D, DUSP1, POLR3G, CBX1, EIF4EBP1, LDB3, EWSR1, PDE6A, TIAM1, DCAF12, MYO1F, HEATR6, DNAI2, CLDN1, DST, EFNA1, TMEM86A, TFEC, QPRT, RAB6B, MRAP2, CYTH4, ZFHX2, DYM, HYI, RFTN1, CFL2, CDC7, FBN3, KEAP1, CIT, VAPA, ARHGAP21, GAS6, FAM178B, ARK2N, UCKL1, DLEC1, NUMB, NBEAL2, ARFGEF2, TNFRSF8, SCUBE3, KLF16, ZNF304, SAMD4B, TUSC3, HDAC2, TNFAIP8, FNIP1, CD200R1, TPBG, LAMA1, BIVM, UBXN6, KSR1, CCR1, LILRA1, NPL, LYPD5, SYNCRIP, GNA13, AGFG2, TBC1D4, CACNA2D1, STAU2, FDFT1, FMN2, DAPK3, RTN4, OBSL1, HIGD1C, RASA4, RBX1, BRD9, LRRC4C, CLASP2, PLEKHA3, RASSF7, CAMTA1, SYN1, UBE2T, GPAA1, WIPF1, CKAP4, MYOT, STXBP5L, N4BP2, UNC45A, SNX19, OGFOD2, CACNG3, SNURF, STARD3, TMEM18, CCDC15, SPATA6, CLEC4A, ZNF684, NTSR1, GAB3, INSC, PTTG1IP, THSD1, C9orf85, ABCA1, SLC2A5, RAB4B, PPP1R3A, TMEM156, HMGA1, DBN1, CHRNB2, ARHGEF11, ZNF283, IPO13, F2RL1, ZNF609, DENND5B, ZNF146, NUB1, ADAMTSL2, NAB2, ZFP36L1, ARAP2, WDR31, NAT14, VWA1, NINJ1, PCDHGA12, BSCL2, GJC1, CAST, ST6GALNAC4, ASNS, MAP3K6, MBOAT1, PLEKHG4B, CRYM, CABLES2, EEIG2, FAM53C, B4GALNT4, ZNF467, CAMLG, MXRA8, PACSIN2, PCDH8, FAM168B, CSNK2A2, AMN1, RRBP1, KLHL10, NUCB2, NEUROD1, CTTN, FNBP1L, MICALL1, PDE6B, EIF1AD, SLC27A5, GMPR, ZBTB48, MDC1, CCDC25, KCNQ5, USP24, ITGA7, RBP1, PIGQ, OLIG2, LRP5, PPARD, C1orf141, IGSF3, PSCA, SMARCC2, VSTM2B, IL12RB1, C1orf54, REP15, GMPR2, CHGA, ARRB2, TRAPPC10, ATP10A, STX10, ABCC4, FAM167A, BTG2, GFPT2, TCF12, TAS2R14, FGF11, CELA2B, USP15, CNTN3, TOX, CENPT, LEKR1, ATL1, ZNF32, VIM, CDK5R2, MYCN, SLC18A1, PPM1A, DGKI, OTUD3, DNAH11, WNT2, AGER, HPS1, SIPA1, TBC1D10A, TRIM3, CAMKK2, JDP2, TICAM2, CES3, HIF1A, SLC12A2, PIK3AP1, FAM78B, AKT1, RAB10, SYMPK, CACNA1C, SOAT1, XPR1, BHLHE41, SLFN11, DPYD, FAIM, TNFRSF11B, SUN1, CHRNA4, BLOC1S2, TBCB, MAPK11, TEX15, NBEA, EFHD2, STK3, RAB3IL1, HDAC4, FLRT1, GRIN2C, BAIAP3, RESP18, PLEK, PPME1, EXOSC4, UBE2S, PHF11, GNGT2, NCLN, DGKA, PLA2G4C, GTF3A, ZNF175, ATOX1, WWOX, KCNG3, TXLNA, TUBA1A, MORN5, FSTL5, ESR1, PEX10, AKAP11, REXO4, POMT1, SYT9, TSC22D1, ENGASE, FER1L5, PUF60, GRN, RAB40B, SEMA5B, CAPN8, LCORL, DUSP19, CSF3R, SIRAL2, CHRM1, PCNA, CRYBB3, CSNK1A1, SSH1, FYN, HSBP1, DMKN, NDE1, ALDH1A3, KDM4C, SLCO3A1, MAP4K4, PAPSS2, CDC50A, DPEP2, TRDN, FBXL22, SYT6, PPARA, PSME4, NIN, PIP4K2C, ZDHHC23, DSG3, MAP2, TECPR2, ZNF200, STRC, DEGS2, WDR76, DTNA, TMEM171, ARID1A, EED, TM7SF3, LRP6, RPRD1A, DDR1, SERP2, ACTR6, ASNSD1, ACSL4, ZSCAN18, PDIA3, ZNF513, TNPO3, ALOX5, KLF9, ATG2B, HYCC1, ST6GALNAC6, MORN1, ABHD6, PRDM8, TSPAN33, TOLLIP, CA7, ANAPC16, ZC4H2, ELOVL2, GABRB3, EDNRB, LYPD1, USP20, SPG21, RAPGEF5, EXOC2, TRIM73, ZNF581, NR0B1, NOS1, ZNF320, LMO4, NRF1, CABIN1, ARL5C, DERA, EP400, DEF8, THYN1, CCDC47, NAA38, EIF2S1, SLC1A5, SPATA7, PIERCE1, TPD52L1, DPP10, MEGF8, TRAM2, SNX29, AKR7A3, IGSF5, C4BPB, ASAP1, ZNF621, RPTOR, FBXO10, KCNK10, KCND3, UACA, CORO6, CD8A, RTN1, NGFR, CYFIP1, SH3BGR, POLR2F, SNAI3, PDZD9, RBBP4, RUNDC3B, PRKCD, FBXL20, FKBP4, UBE2V1, RASGEF1A, RB1, MAPK7, PKNOX2, SEC16A, MKNK1, FSCN3, VEGFB, TMEM229B, CDK5R1, UGGT1, DKK2, HNRNPH1, NUDT16, HEATR4, ATP2B1, HSD17B14, ORAI1, CORO1A, NRP2, TNIP2, ITPRIPL2, DBX2, NID1, USH1C, ENC1, DOK1, MBD6, MAP1LC3B2, MDP1, TMED3, PTPN9, CRTAP, SYNGAP1, GNAQ, EAF2, CGRRF1, NPFFR2, CC2D1A, DIAPH1, HES6, PPP1R1A, ZNF217, LTBP4, PHYHD1, HUNK, FLYWCH2, PHLPP1, TRAF3IP3
